Paper: PMC7131892 (part 99 of 222)
Gene lists read by software from the paper's tables and supplementary files (Rummagene). Names were converted to human gene symbols, whatever the organism studied; row order is not kept.

Column: NIHMS1554664-supplement-Sup_DataSet_4.xlsx-GO_BD_AB-Unnamed_116
Genes (61): ACADS, ADCY1, ARRB2, ATIC, ATP5PF, AURKC, BAG5, C1QTNF2, CD300A, CHEK1, CREB3, CRY2, DLGAP5, DMAC2L, DRD1, EIF2B2, ENAH, FBXO15, FLNC, FNBP1L, FXYD1, GLRA1, GRIK3, GSK3A, HNF4A, HPCA, INS, JAK3, KAT2B, KIF15, KIF26B, LLGL1, LRRC19, LTA4H, MCTP1, MYOT, NCK1, PHETA1, PIK3R2, PKP4, PPARGC1A, PPAT, PRDM7, PRKAR1A, PROZ, PTK2, PXDNL, RGS8, RGS9, RIPK2, SATB2, SHC1, SIM1, SLFN14, STK11, SYNGR3, TBC1D28, TNFAIP3, TNFRSF10B, TRIM63, TRIP4

Column: NIHMS1554664-supplement-Sup_DataSet_4.xlsx-GO_BD_AB-Unnamed_117
Genes (61): AJUBA, ANAPC15, ANAPC2, BMP7, CAV1, CCL7, CCN2, CDK5R2, COP1, COX6B1, CUL5, DAB2IP, DNAJB1, EREG, FLCN, FSD1, GAPDH, GRIK5, HCN1, HPCA, IGFBP3, ITGB3, KCNC1, KIF15, KIN, LAPTM4B, LHX3, LMNA, MAG, MAP9, MINK1, MYH3, N4BP3, NME1, NR4A3, NRG4, PBK, PHKG1, PLS1, PPP1R9A, PRKCG, PRKN, PTGFR, PTPRB, RAB11A, RAB1A, RAB3GAP2, RAB5A, RHOQ, RNF112, SCAMP5, SEMA7A, SIGMAR1, SOCS3, TIAM1, TNFRSF8, TNNC1, TNNI1, UVRAG, VEGFA, YEATS4

Column: NIHMS1554664-supplement-Sup_DataSet_4.xlsx-GO_BD_AB-Unnamed_118
Genes (59): ACSS1, ACTR1B, ADIRF, ADRA1A, ANXA3, ATL2, ATOH1, CACNG8, CALM3, CCL2, CDH15, CDK5, CDKN1B, CEP152, CLIP3, COPB1, COX7C, DVL1, ECHS1, EIF6, GABRA5, GP1BA, GSK3A, HBP1, IL7, INPP5F, INSR, KIF18A, LRFN2, MAP9, MDH2, MET, NOS3, PIN1, POLK, PPFIA3, PREB, PROX2, PTK6, RAD17, RAMP3, RAP1GAP2, RGS14, RIPK3, RUNDC1, SHROOM1, SIN3B, SLC31A1, SMAD3, SPOPL, SPP1, STAC, SUPT6H, SYVN1, TBX18, TENM2, TPI1, TRIM6, TSPAN8

Column: NIHMS1554664-supplement-Sup_DataSet_4.xlsx-GO_BD_AB-Unnamed_119
Genes (59): ACP4, ACTR3, ADK, ADORA2A, AKAP9, ATG9A, CCK, CCL8, CDK5, CHRNB2, CRYAB, CSPP1, DLX5, DNAJB4, EFNA1, EIF5AL1, ENO2, ESRRB, FBXO5, GATA3, GNA13, GSDMD, GSTO1, HAND1, HCK, HPCA, ITPR2, KCNA5, KCNJ10, KCNJ8, KIF27, LEF1, LIF, MYOG, NDNF, NECTIN2, ODAD1, OTUB1, PIK3CA, PIK3CD, POR, PREPL, PSD2, PTN, PTPN12, RASA1, RBMS1, RPS6, S100A1, SEC61B, SOCS1, STOX1, SYT15, SYT5, TBC1D14, TRIM32, TRPV6, UBR3, UNC5D

Column: NIHMS1554664-supplement-Sup_DataSet_4.xlsx-GO_BD_AB-Unnamed_120
Genes (57): ADGRB1, AFDN, APOE, ARL1, BCL11A, BMPR1B, BRAF, CACNB2, CAV1, CCL1, CCL19, CLN3, CUL9, CXCL12, DAB1, DCAF1, DCK, DENND6B, DOCK6, E2F1, EHD1, EML5, EXTL2, FYRD1, GABARAP, GJB6, GNRH1, GPS1, GPS2, IVD, KCNH1, KIF1A, MC3R, MYL3, MYOD1, NDRG1, NR4A3, OPN4, PEX5, PPP2CA, PPP2R1A, PRKAB1, PRKN, RELB, RPS3, RRAD, SAMD9, SEC31A, SHANK1, SPTBN1, STRBP, STYXL1, TBC1D13, TKFC, VPS26A, WIPF3, YWHAH

Column: NIHMS1554664-supplement-Sup_DataSet_4.xlsx-GO_BD_AB-Unnamed_121
Genes (59): ABRAXAS2, ACKR1, ACTN4, ADNP2, APOE, ASCL1, ASH2L, ATF3, AUTS2, BBS7, CACNA1B, CNIH3, DCTN6, DSE, EME1, EML5, ESRRB, FBXO45, FER, FGF8, FOXO1, GHSR, GRIN2A, HDAC3, HKDC1, HOXB1, HPSE, HSPB1, HVCN1, IL27RA, KCNC1, KLHL8, KMT5B, MACROH2A1, MET, MLPH, MTCL2, MYO1A, NEUROD1, OBSL1, ODAM, OPTN, PLCG1, PLPPR3, PMM2, RASL11A, RELN, RGS22, RIC1, RIPK3, SCN3B, SMYD3, SQSTM1, STX8, TBC1D26, TRPM4, TTK, WNT2, YIPF2

Column: NIHMS1554664-supplement-Sup_DataSet_4.xlsx-GO_BD_AB-Unnamed_122
Genes (59): ABRAXAS2, ACOD1, AKAP8, ALDOA, APOE, ARHGEF10, ATG101, ATP1B2, ATXN10, BBS4, C1QTNF1, C1orf210, CDK5R1, CEP295, CNTN2, CRB3, DVL1, EDN3, ELF1, FARP1, GALNT15, GATA5, GBF1, GRB10, GRM5, HRH1, HSPA4L, IMPACT, KATNB1, KCNJ2, KLHL3, LIAS, MTSS2, MYH2, MYO5B, NEXN, NPM2, NR2F2, PDLIM5, PLPPR3, PTEN, RGP1, RHEB, RNF34, SEPTIN7, SLC35B2, SMC4, SOX6, SPON2, TAOK2, TBC1D9, TENT4A, TMEM108, TNFSF11, TRIM28, USO1, UST, VAMP2, WIPF1

Column: NIHMS1554664-supplement-Sup_DataSet_4.xlsx-GO_BD_AB-Unnamed_123
Genes (57): AIF1L, ANK3, APOC1, ARHGEF11, ARL4A, ASB15, CAPZA1, CCSER2, CEP295, CHAF1B, CHMP2A, CLC, CREBRF, DLAT, DLG4, DMRTA2, DNMT1, DRD1, EGR1, F12, FXR1, GABRA6, GPR37, GRAP, IK, INKA1, KCNA5, KIF25, LAMA5, LEP, LGI1, MAPK3, MYF6, NDEL1, NF1, OLIG3, PDPK1, PINK1, PRELID1, PRXL2C, PTGFR, PTK2B, QARS1, QKI, RAPGEF1, RELB, S100B, SAG, SEC24B, SLC12A4, SNTB2, STX1A, TBC1D19, TBL2, TCP11, TRIM46, XIRP2

Column: NIHMS1554664-supplement-Sup_DataSet_4.xlsx-GO_BD_AB-Unnamed_124
Genes (57): ADCY7, AGAP3, AGXT2, ANKRD23, ARHGEF2, ASB10, ATP5IF1, AXIN1, BCCIP, BRSK1, BTC, CAPNS1, CCDC61, CHRNA5, DAG1, DLX1, DNM1, DPP6, DVL1, EBI3, ERBB4, FANCC, FBP2, FOXO1, GABRB2, GART, GMFB, HDGFL3, MACF1, MAP6, MAPT, MYF5, NR2C1, PCK1, PGM5, PLK1, PPP1R1B, PTGER2, PTPRO, RAD1, RAMP2, RAPGEF2, RBSN, RECQL4, ROPN1B, RPTOR, RTN4RL1, SERPINI1, SESN2, SFRP4, SLPI, SNAP25, TUBA1B, USP19, VCP, VPS33A, WNT3

Column: NIHMS1554664-supplement-Sup_DataSet_4.xlsx-GO_BD_AB-Unnamed_125
Genes (57): ACTN4, ADPGK, AURKC, BBS4, BECN1, C1QBP, CHRNA9, CHRNB2, DVL1, ELMOD1, FBXO25, FOXP1, GABRA2, GAP43, GATA2, GLI1, GLI3, GLRA1, GRB2, HACL1, HEYL, HPS1, HTT, IAPP, IRS2, IVNS1ABP, LARS1, LILRB2, MAPRE2, NDEL1, NEURL1, NLGN2, NPHP4, PCCB, PCK1, PDK1, PPP1R9A, PRKD2, PYCARD, RAB38, RAD50, RAF1, RASA2, RBBP4, RELA, SERPINB6, SHISA6, SLC34A1, SOX9, SYT11, TBX2, TMEM108, TMOD4, TPP1, TRPM2, VIL1, ZNF304

Column: NIHMS1554664-supplement-Sup_DataSet_4.xlsx-GO_BD_AB-Unnamed_126
Genes (57): AIDA, ARC, BCL7B, BMP10, CACTIN, CCL7, CCR2, CD28, CDKN1A, CENPA, CNGB3, CORO1C, CSNK1D, CXCL6, DOC2B, FBXO10, FGF6, FSD1, G6PC1, GBP1, H3-3B, HIP1, HK2, HSP90B1, ITGB4, KATNAL2, KCNC3, MACROH2A1, MISO1, NFIA, OPRL1, PINK1, PLK1, PLXNB1, PPARG, PRKAA1, PTH, PTPRF, RAB11FIP2, RAB22A, RBP1, RELN, RIT2, SLA, SLIT2, SMC3, SNTB1, SYT4, TENM2, TRAF6, TRIP4, TRPM4, TSHZ3, VANGL2, VAV3, WDR24, ZNF609

Column: NIHMS1554664-supplement-Sup_DataSet_4.xlsx-GO_BD_AB-Unnamed_127
Genes (57): AP3B1, ARPP21, CCKAR, CCL2, CDK6, COX4I2, CYGB, DOCK2, EFR3A, EIF2B5, EIF3A, ERBB4, ERG28, FGF8, GCA, GNA14, HOMER1, HRH1, IGFN1, IRF1, KCNH1, KCNMB3, KDM6B, KLHL35, LRRTM2, MTOR, MYL2, MYO1A, NDN, NF2, NPR2, PATJ, PCK1, PDGFRB, PEX11B, PFKFB4, PFKM, PIK3CA, PPP1R1B, PTGER2, PTPN2, RASAL1, RIPK2, S100A11, S1PR4, SHH, SLC2A1, SPIN1, TGFB1, TICAM1, TMEM129, TPGS1, TRIM37, TUBA1A, UBE2O, YWHAH, ZNF639

Column: NIHMS1554664-supplement-Sup_DataSet_4.xlsx-GO_BD_AB-Unnamed_128
Genes (57): ACTA2, ANAPC2, ARHGDIB, ASF1A, CCL8, CNN3, COX4I1, DBH, EDN2, EPHA5, GABRR1, GBF1, GCH1, GNAQ, GRK4, GRM1, HK3, HOXA7, HSPB3, HYAL1, IFT56, IL1B, ILKAP, IQCF1, IRGC, KCND3, KCNN3, KDR, KLHL1, KPNB1, LMOD1, MAP1A, MYBPC3, MYO1B, NF1, NOP53, NUMB, POLE4, PRKAA1, PRMT7, PTPN11, RET, RTN4RL2, S100A9, SFRP1, SMC4, SORT1, SOX1, SYTL1, TBC1D10C, TLE4, TOPBP1, TRIM46, TUBA1C, UGT2B4, VAV3, VDAC1

Column: NIHMS1554664-supplement-Sup_DataSet_4.xlsx-GO_BD_AB-Unnamed_129
Genes (57): ADCY9, ADGRB3, ANKZF1, ARC, BAG5, BCL2L1, CCL1, CCR7, CEP41, CHP1, CHRNB3, CMYA5, CSPG5, CXCL8, DCUN1D2, DYRK2, EIF2AK4, FZD10, GAS6, GBA1, GDAP1, GRHL1, GRIA1, HCN3, HKDC1, INPP5K, KAT2A, KMT5C, KPTN, MAPRE2, MC3R, MOCS1, MYO5C, NCKAP5L, NEUROG3, NPS, NRXN1, PCBD2, PDGFRA, PLXNB1, PPARD, PTPRE, PTPRS, RAPGEF1, SLC34A1, SNAPIN, SOS1, SOX9, SPHK1, SRD5A1, SUFU, TBC1D12, TIAM1, TMED7, UBE2U, UCN, WNT5A

Column: NIHMS1554664-supplement-Sup_DataSet_4.xlsx-GO_BD_AB-Unnamed_130
Genes (56): ABTB3, AGAP2, AKNA, ATF2, ATRIP, ATXN1L, BBS2, CARD8, CCDC88B, CCNY, CCR4, CHRNA6, DVL1, EEF1A1, EFNB3, EGFR, EGR2, FABP1, GNAI1, GNAQ, HCLS1, HSPB2, IL1B, INPP5K, JUP, KCNC3, MAPK14, MED28, MEN1, MYO1D, MYOZ3, NDEL1, NR1D1, P2RX4, PDHA2, PER1, PHKG2, PIK3C2B, PSEN2, RAB17, RANGRF, RAPGEFL1, ROCK2, SCAP, SHH, SNAP47, SPRY4, STX11, SYT11, TBC1D30, TEKT1, TMOD2, UBR5, UNC13B, USP4, VPS13C

Column: NIHMS1554664-supplement-Sup_DataSet_4.xlsx-GO_BD_AB-Unnamed_131
Genes (56): ABCC5, AKAP5, ALB, ANKRD26, ASB18, ATP1A4, ATP2A2, BHLHE41, CAV3, CD36, CDK5, CDK5RAP3, CFL2, CNGA3, CNIH3, CNTN2, DSG1, ELP3, EPAS1, GATA3, GHRL, GPRC5B, HID1, HSPA4, IGHMBP2, INO80, IRF3, JAK3, KDR, KIT, KL, KPNB1, MAP4K1, MCPH1, MYL12B, NF1, NPPC, ORC5, PF4V1, PTPRA, RAB11FIP5, RAP2A, REEP4, RGS8, RIC8B, RNF144A, RPL24, SHANK3, SIGMAR1, SLAIN2, SNX6, SOX9, TIAM1, TNFSF14, TSPYL5, VAMP2

Column: NIHMS1554664-supplement-Sup_DataSet_4.xlsx-GO_BD_AB-Unnamed_132
Genes (56): ACADL, ADM2, ALOX5AP, ANKRD2, APC, BCCIP, C12orf76, C1QBP, CRYAB, DRD1, DUSP8, FBXO4, GAB1, GMFB, GMPS, HSPA6, HTR2B, IL1A, IL1B, IMPA1, KDELR2, LCK, LPIN3, MAP6D1, MBD2, MEF2D, MTCL1, NFKBIB, NPLOC4, NR4A1, NTRK2, OTX2, P2RX4, PALLD, PHF21A, PKD2, POPDC1, PPP3CB, PRKCD, RBM24, REEP4, RRAS, SH3BP4, SHISA9, SLC45A3, SLC4A10, SLC6A4, SPPL3, SYT2, TACC1, TAX1BP1, TICAM1, ULK4, WRN, ZBTB1, ZDHHC5

Column: NIHMS1554664-supplement-Sup_DataSet_4.xlsx-GO_BD_AB-Unnamed_133
Genes (56): ACTR3, ADORA2A, AGT, AJUBA, BST1, CACUL1, CCNB1, CD63, CDK5RAP3, CEP97, CHEK2, CYTH1, DNAJB2, DRGX, E2F7, FKBP15, FLRT2, GADD45A, GAS6, GLS, GNGT1, HDAC5, HOXC13, HSD17B4, KCTD1, LDLRAP1, LIN7C, LZTS2, MAP2K1, MICAL1, MKKS, MTHFD2L, NFIB, NOD1, NOS3, NPTN, PPP1R3D, PRKN, QKI, RAB5A, RGS14, RHOJ, SCN3B, SESN2, SHANK3, SLC26A9, SLC2A8, SMAP1, SNCA, SNRNP70, SNTB2, USF1, YIF1A, ZFP36, ZGPAT, ZPR1

Column: NIHMS1554664-supplement-Sup_DataSet_4.xlsx-GO_BD_AB-Unnamed_134
Genes (56): ADARB1, ADCY4, ADPGK, AIDA, AKAP8, APC, ATF4, ATP5IF1, B9D1, BCL6, BTBD9, CDC73, CRHBP, DDIT3, DUSP3, EFNA1, ELOVL7, EPB41, EWSR1, FBXW4, GABARAP, HOXC11, HSPB1, INS, JHY, KCNH3, LAMC1, LOXL1, LRP8, LRRC4C, MED21, NECTIN1, NPAS4, NR1D1, NTRK2, PDGFRA, PECR, POLL, PRKG1, RABEPK, RET, RGS14, RHOT1, SNCA, SRF, SYNPO2L, TBC1D4, TEC, TFAP2E, TIPE3, TNNI3, TP53INP1, TPTE2, TRIM32, WRAP73, YWHAE

Column: NIHMS1554664-supplement-Sup_DataSet_4.xlsx-GO_BD_AB-Unnamed_135
Genes (56): ACSL6, ADIPOR1, ALG2, ANAPC1, BATF3, C1QTNF12, CALCA, CARMIL2, CCNE1, CHORDC1, CLOCK, CNIH2, CNN1, CPLX2, CTDSP2, DCXR, DGKI, DNAJC1, DRD2, EDN2, EIF2AK4, FBXO22, FGF8, FXN, GFAP, GLRA1, GRIN2B, HBEGF, HRK, HTR3B, IL33, INKA2, JAM3, KAT2A, KCNMB4, KLB, LBP, MAP6, MCM7, MYH8, NF2, NR2F2, PHF13, PRKAG3, PRKAR1A, PTK2, RAC1, RAP1B, RRAGC, SCN5A, SERPINE1, SERPINE2, SLC8A1, TNFAIP1, TNNI3, WNT5A

Column: NIHMS1554664-supplement-Sup_DataSet_4.xlsx-GO_BD_AB-Unnamed_136
Genes (55): ACAP2, ACTN4, APOE, ATP6V1E1, B4GALNT1, C1QL4, C5, CACTIN, CCM2, CEP126, CNNM4, CPLX2, CTCFL, CTNNB1, DAB2IP, DKK1, DR1, EPO, FAM110C, FAM111A, FBXL2, FEZ1, FRS2, GABARAP, GRIK4, HK2, HMGCR, HNF1A, IFT20, IL23A, IMPA1, INO80, KCNC2, KYNU, MAD2L2, MAP2K6, NPPA, NRG3, P2RX4, PCP4, PGAM2, PRNP, PTPN2, RAB34, RAC1, RAC2, RACGAP1, RHOQ, SDC2, SLC9A5, SPRED2, STING1, SYBU, TUBA4A, YIPF3

Column: NIHMS1554664-supplement-Sup_DataSet_4.xlsx-GO_BD_AB-Unnamed_137
Genes (54): ABTB2, ADCY1, AGT, AIPL1, ALOX15, ARPC1B, BOK, CAMK1D, CATSPER1, CCNY, CDC20, CHRNB4, DUSP26, ECT2, EXOC4, GARNL3, GNAI1, HRC, IL6, IRS2, ITGB1, JUND, KCNB1, KCTD6, KIRREL3, LAMTOR3, LINGO1, LRRTM3, MAPK7, MIP, MYO1H, OTULIN, PCLAF, PDGFRB, POMK, PSD2, RIGI, SCP2, SEC16A, SERPINE2, SMO, SPRY4, SYTL2, TEK, TFF3, TGFB1, TLN1, TOX2, TRPV4, UBE2G2, UNC119, USP15, ZNF804A, ZPR1

Column: NIHMS1554664-supplement-Sup_DataSet_4.xlsx-GO_BD_AB-Unnamed_138
Genes (54): AIPL1, AKT1S1, ASS1, ATF6, ATP1A3, BNIP3, CCK, CCND1, CDKN1B, COX5B, CPEB2, CRTC2, DGKB, DIXDC1, DLG2, DYNC1LI2, EPO, ERN1, FAF1, FGF3, GATA3, GNG3, HES1, MAP1S, MAP6, MAPK14, MAPK7, MED7, MTFR1L, MYL1, MYO1D, MYOT, NDEL1, NOS3, NPRL2, PARK7, PPP1R9A, PTPN1, PTPN22, RAB1A, RASL11B, RBPJL, RDX, RNF43, RRM1, SCN5A, SETDB2, SLAIN2, SYT8, TBC1D9, TRIM21, TRPM4, TTBK1, YWHAG

Column: NIHMS1554664-supplement-Sup_DataSet_4.xlsx-GO_BD_AB-Unnamed_139
Genes (55): ACTL6A, ADCY4, AKR1C3, ANK3, ARRB1, BACH1, CALR, CARD8, CBL, CCR6, CDT1, CETN1, CTSC, DNAI2, DOC2A, DYNLT1, GATA4, GLUL, GMFG, GNAZ, HADHB, HK3, IL2, JAK1, JAKMIP1, KCNA2, KCNQ3, LILRB2, LRRC3C, MAP2K1, MECR, NEK2, NF1, NFATC1, NPNT, PDP1, PLS1, PRKN, ROCK2, RTKN, SAG, SAXO6, SCN2A, SHTN1, SLC40A1, SOX4, STAT6, SV2A, THBS1, TNNC1, TRIM22, TTR, VSIR, WNT3, ZNF804A

Column: NIHMS1554664-supplement-Sup_DataSet_4.xlsx-GO_BD_AB-Unnamed_140
Genes (55): ACVRL1, APH1B, ARHGAP20, CCL20, CEP164, CEP43, CUEDC2, CYP2C8, DCC, EFNA1, ENC1, ENDOG, FBP1, FEZF2, FOXP1, GABRA2, GAPDH, GNRH1, HABP4, HAMP, HIP1R, IDO1, IQCF2, IRF4, KCNJ10, KCTD3, KRT8, LPIN1, LRP5, MAP3K11, NSL1, NXNL2, P2RX1, PCGF6, PITPNM1, PRKAA1, RAB3GAP2, RAC2, RAMP2, RAPGEF2, RCC2, RFWD3, RUNX2, SCN7A, SEC24D, SEPTIN7, SHANK1, SLC35D1, SMOC2, SPTA1, SRC, UBE2L3, VPS45, YOD1, ZNF675

Column: NIHMS1554664-supplement-Sup_DataSet_4.xlsx-GO_BD_AB-Unnamed_141
Genes (55): ACP2, ACVR1, ADCY9, APC2, ARHGAP29, ARRB1, ATOH1, BUB1B, CAVIN4, CCDC66, CDH24, CEBPA, CENPF, CEP126, COPS4, CREB3L2, CRH, CRYBA1, DNER, EHD1, FEN1, FGF5, FIGNL1, GCM2, GEM, GPR35, GRID2, LOXHD1, NRGN, OBSL1, OMA1, PDGFA, PFN1, PLA2G4A, PLA2G6, PTK2, PTN, PTPA, RAMP1, RARA, RNF112, RSPH4A, SAA1, SAR1B, SLC27A1, SLC2A8, SPRED2, STXBP1, SYNE1, TBC1D14, TOR1B, TRPV4, UBE2H, VCP, VEGFA

Column: NIHMS1554664-supplement-Sup_DataSet_4.xlsx-GO_BD_AB-Unnamed_142
Genes (55): ALG2, AMBRA1, ATF3, ATP5F1C, ATP6V1G1, BABAM2, C1QBP, C9orf72, CACNB4, CAPRIN2, CFL1, CHRNE, CHTF8, CTH, DERL1, ELMOD3, EPS8L1, FBXO5, FGF2, FOXM1, GRIA1, GUCY2D, HOMER1, IFT22, IGFBP5, IQGAP1, KLC2, KRT19, LARS1, LINGO1, LPO, LRRFIP1, LYN, MAP6D1, MTOR, NAPSA, NCOA5, NUP62, PREB, PRKAA1, RELN, RTF1, RYR1, SEC31A, SELENOS, SEMA5A, SHANK2, SPOCD1, SRPRA, STAG1, SYK, TLR4, USP7, WNT2, WNT3A

Column: NIHMS1554664-supplement-Sup_DataSet_4.xlsx-GO_BD_AB-Unnamed_143
Genes (54): ADCY6, AHNAK, ALCAM, ASTN2, BORCS5, BRINP3, CAP1, CDKN1B, COL1A1, CPNE1, CUL9, DHX58, EGF, FAM13A, FES, FHL2, GCH1, GHRHR, GPX4, GRIA4, HACD1, HBEGF, HSF1, IRF1, KCNK4, KIF14, KIF5A, KRT18, MADD, MARVELD3, MTR, MYO6, NMUR2, NPHP4, NRG1, PCNA, PDE11A, PDHA2, PGF, PINK1, PLXNB2, PPP1R1A, PRDM5, PTPN22, RAB3GAP1, RIPK1, SETMAR, SLC5A6, SUMO2, SYNJ2BP, SYNPO, TLN1, TUBB6, USO1

Column: NIHMS1554664-supplement-Sup_DataSet_4.xlsx-GO_BD_AB-Unnamed_144
Genes (54): ABAT, ARRB1, ARRDC1, AXL, BRCA2, BUD31, CACNA1B, CASP9, CORO1C, GABRB1, GIT2, GNGT2, GPX1, HCN4, KIFC3, KMO, LDHC, LRP8, LRRN2, LSM1, LYN, MPP2, MRTFA, MX2, MYH2, NFKB1, NTPCR, PIK3C2G, POLH, PRKAA1, PRKN, PTPN6, RAB2B, RXFP2, SAXO6, SDC1, SEC13, SEC24B, SENP6, SMN1, SOS1, SOX9, SPTBN5, TBL1XR1, TGFB3, THBS4, TKT, TNS4, TRIM5, TRPV1, UBE2B, UBR1, USP30, UTRN

Column: NIHMS1554664-supplement-Sup_DataSet_4.xlsx-GO_BD_AB-Unnamed_145
Genes (53): AKR1A1, APLNR, APTX, ATP5MG, BARHL1, BRAF, BSN, CASP9, CDH11, CHD4, DAG1, DAPK1, EPAS1, EPHA4, ESCO2, ETFBKMT, FGF6, GAS2L1, GNG8, GRIN2A, GRM1, GRTP1, GTPBP3, HTR5A, IL2, INPP5K, INS, LRIG2, MACF1, MAP3K7, MTSS2, NEK6, NR2F1, NRTN, NXN, PARD3, PDE4D, PDE6A, PGAM2, PNPT1, PRCP, PRKAB1, PTPN1, SERPINE1, SETD1B, SLC38A4, SMURF2, SUPT7L, TTK, TUBA8, UBE2J1, UBE2J2, VAMP1

Column: NIHMS1554664-supplement-Sup_DataSet_4.xlsx-GO_BD_AB-Unnamed_146
Genes (53): ABCD3, ADGRG1, AHR, ALDH1A1, ANAPC2, BNIP2, CACYBP, CD180, CDH13, CEP72, CRTAM, CYP17A1, DNAH2, DYNC1I1, EIF2B1, EMILIN1, ERO1A, ERRFI1, FBXO5, FGF1, GNG4, GPD1, GRM2, GZF1, JCHAIN, JUP, KIF18B, LACRT, MC1R, MTMR6, NHERF1, NPTX1, P2RX4, PDE6B, PEDS1, PEX5, PI4K2A, PRDX2, RIC8B, SCN5A, SKI, SKIC8, SLFN11, STON2, STRN3, SYTL2, TAF12, TRPC6, TUBG1, VIL1, VPS4B, WASF3, ZER1

Column: NIHMS1554664-supplement-Sup_DataSet_4.xlsx-GO_BD_AB-Unnamed_147
Genes (52): ARHGDIA, ATP5PD, CD36, DRD2, DTX4, EIF2S1, FBP1, FBXO27, FICD, GAP43, GCH1, GRIA1, HCN1, HTR2B, HTR6, IFT20, IRAK2, KCNAB1, KCNH5, KCNK12, KIF20A, KIF24, KNL1, KNTC1, LYN, MAK, MAPK14, MEF2D, MLH3, MTMR6, MUS81, MYH8, MYO5A, NUP54, PAX1, PDGFRB, PDPK1, PINK1, PROX1, PTPN12, RAP1A, SCAMP2, SCRT2, SETX, SFTPD, SOHLH2, SOX11, TBC1D30, TCAP, THBS1, TXNDC2, USP3

Column: NIHMS1554664-supplement-Sup_DataSet_4.xlsx-GO_BD_AB-Unnamed_148
Genes (52): ARFIP2, BAIAP2L2, BCAS3, CDK5, CEP70, CEP85L, CHP1, CTH, DNAAF4, DOCK7, DRAM1, DZIP3, ENTPD1, EXO1, FGF7, FURIN, GART, GNB3, GPM6A, GPR37, GRIP1, INPPL1, IST1, KCND2, KIF24, KLHL10, KRAS, KY, LAMB2, MAPK8, MC1R, MRAP2, MYH10, MYOCD, NFKB1, NFYB, OSBPL9, PANX1, PDHB, PEX5, PLAGL2, PPM1B, PTK2, PTPN22, SLC24A4, SLF2, SPTAN1, STK38, SYNJ1, TBCD, TRPM1, UNC5A

Column: NIHMS1554664-supplement-Sup_DataSet_4.xlsx-GO_BD_AB-Unnamed_149
Genes (50): ACADM, ADRA1A, AMPD3, ANXA7, APOA1, ASB16, ASPSCR1, ATOH1, BIRC2, CALCOCO2, CALM3, CCND3, CLTC, CMPK2, CPE, CRYL1, CSF3, DUSP1, ETFA, EVI5L, FES, HRG, IGF2BP1, JAKMIP3, KAT2B, KCTD13, LACRT, MCM3, MPRIP, MYO1C, NPY2R, NR1D1, NUP58, PDGFD, PPA2, PSD3, RAC2, RACK1, RAN, RET, RIC8B, RPL15, SHTN1, SIPA1L2, SLC38A2, SLC5A2, STAT3, TBCD, TP53, VTI1A

Column: NIHMS1554664-supplement-Sup_DataSet_4.xlsx-GO_BD_AB-Unnamed_150
Genes (48): AGT, ARHGEF19, ATR, BTG2, CALCA, CBX8, CCNF, CDC73, CPZ, CYP1A1, DCTN1, DDB2, DES, DNAH17, DRC9, EEFSEC, ELOVL4, EXOC2, GABRA2, GATA4, IRF3, LNX2, LRFN2, MAPDA, MBP, MMRN1, MSX2, MYBPH, MYO1B, MYOG, NECTIN4, NUDT5, PPP3CA, PRKCE, PRRT2, RAB23, RAB40B, RASA4B, RGS4, SAXO2, SCN10A, SLC13A5, TRAK1, TRAPPC10, WASF1, WDR36, WNT3, WNT5A

Column: NIHMS1554664-supplement-Sup_DataSet_4.xlsx-GO_BD_AB-Unnamed_151
Genes (49): ALDH8A1, ARFGEF3, ATP1B1, ATP5ME, ATP6V1G1, BRSK1, CDK5R1, CEP72, CLOCK, CRTC3, CX3CR1, DAG1, DENND5A, DMRTC2, DNAH1, DUSP6, GLIS2, GLRB, HNF1A, HTR2B, IL23A, IMPA2, INHBA, KIF19, KIF20A, LANCL2, LMX1A, MYH11, MYO5C, NPTN, NXNL1, OTOGL, PIP5K1A, PRKN, PROX1, RAB3GAP2, RGS19, RIT2, RMI2, RPL24, RPS6KB1, RYR2, SEC16B, SIK1, SVIL, SYTL1, SYVN1, TRPC3, TUT4

Column: NIHMS1554664-supplement-Sup_DataSet_4.xlsx-GO_BD_AB-Unnamed_152
Genes (48): ARF4, ARID1A, ATAD5, AZIN2, C10orf71, CARM1, CASP1, CGNL1, CNTN2, EDNRB, ESRRB, EXOC2, FCHO2, GUCY2D, HAVCR2, ITGB1BP1, KCNK18, KLHL21, LRFN4, MACROH2A1, MASTL, MED13, MTMR6, MYO18A, MYO18B, MYO5A, NPR1, P2RX3, P2RX4, PDE4D, PEX13, PIK3R5, PLXNA1, PTEN, RAB11FIP5, RAB13, RGS5, SERPINA10, SERPINA12, SIX1, SLC25A27, STX5, TP53, TRPM2, TRPV4, TTL, TWIST1, UNC13B

Column: NIHMS1554664-supplement-Sup_DataSet_4.xlsx-GO_BD_AB-Unnamed_153
Genes (47): ACTR3B, ADAMTS18, ADORA2B, AKT1, BCL11B, BHLHE41, C2CD2L, CCK, CCND1, CD36, CENPA, CENPF, COX11, CSNK1A1, DENND1A, DGKI, ELOVL3, ERAL1, ERBB2, FOXP1, HBEGF, IL26, KIF13B, MDM2, MYO6, MYOZ1, NEUROD1, NR5A1, PDGFRB, PEF1, POLE, PRDM16, PRKD1, RBM26, RELA, RGS14, RGS16, RMC1, RYR3, SLC6A4, SMAD4, SPTBN2, SYPL2, TEX14, TMOD2, UCHL1, WDPCP

Column: NIHMS1554664-supplement-Sup_DataSet_4.xlsx-GO_BD_AB-Unnamed_154
Genes (49): ACTR8, AGT, AKIRIN2, ALCAM, APC2, ARAP3, ATF1, ATF4, BBS5, CABP1, CCL20, CLN3, CREB1, CXADR, DAP3, DDX5, DNM3, EFNA5, ELOVL6, EOMES, FOLR1, GNG12, GOT1, IFNG, IQCF5, KAT2B, KLHDC8A, MICAL2, MRAP2, MYO5A, NCAPH, NET1, NPC1, NPHP1, PADI1, PDE4DIP, PDPK1, PFKL, PITPNA, PLPP2, RASGRF2, SLC47A1, SNAPIN, SSH2, STXBP5L, THBS1, TNNI3, UGT1A6, ZBTB38

Column: NIHMS1554664-supplement-Sup_DataSet_4.xlsx-GO_BD_AB-Unnamed_155
Genes (47): ACTN4, ADCY3, B4GAT1, CAB39, CAPRIN2, CATSPER4, CCDC88A, CCL2, CCS, CLSTN2, DCAF16, FGF1, FOXP2, G6PC3, GAPDH, GATA6, GRIA1, IGF2, IQCF6, JUN, JUP, KCNA10, LACRT, MND1, MTF2, MTHFD1L, MYO1C, NR4A1, PDCD10, PEX14, PFKFB3, PKP4, PLEC, POU3F2, PTK2B, RAB25, RPTOR, RYK, SNAP47, SPIRE1, SPTBN1, TBCCD1, TBCK, TCF21, TGFA, VAV1, ZNF804A

Column: NIHMS1554664-supplement-Sup_DataSet_4.xlsx-GO_BD_AB-Unnamed_156
Genes (49): AKT1, ANAPC2, ARPC1B, ARRB2, ATP1B1, CACNA1H, CASP3, CDK4, CHMP3, CLEC4A, CNIH3, CPLANE2, DOK1, EIF4ENIF1, EPHX2, FEZF1, GEN1, GLI1, GNG5, GPD1, GPR55, GPX2, IGSF22, IKZF4, INSR, IQGAP2, KBTBD8, KCNA10, KCNB1, KCND3, KIF13B, KIF5A, LHCGR, MED28, MYBPC3, NAA50, NIT2, NT5C3B, PHLDB2, PPP1R9B, PRKAR2A, RAC1, RGSL1, SMTNL1, SMYD2, TOGARAM1, TRAPPC13, TRIM46, TRIM65

Column: NIHMS1554664-supplement-Sup_DataSet_4.xlsx-GO_BD_AB-Unnamed_157
Genes (48): ADGRB1, AKT1, ANAPC10, ANK2, BNIP3, CADPS, CAP1, CASQ2, CEP70, COL1A1, DCAF1, DNM3, EDNRB, EML6, GLYCTK, GNAQ, GNAT1, GPHN, HOOK1, HOXD13, HUS1, ID2, INHA, KCNH1, KIF18A, MAPK14, MARK1, MCMDC2, MYL11, NME6, NMUR2, PDGFRB, PI4KB, PLCE1, PRKN, PTPRF, RASA1, RDH10, RXRG, SYNJ1, SYT2, TBC1D15, TENT2, TNK1, TRPV1, VAMP2, VAV1, WNT5B

Column: NIHMS1554664-supplement-Sup_DataSet_4.xlsx-GO_BD_AB-Unnamed_158
Genes (49): ABL2, ARHGAP26, ARHGAP9, ATP2A2, BPGM, CCT8, CDH18, CHRNB2, ECT2, FHOD3, FOXA1, FYCO1, GIMAP6, HDAC5, IL17A, IL6, IST1, KAT2B, KCNN3, LIAS, MAPKAPK3, MED30, NCOA3, NMT1, OPA1, PAWR, PBX1, PDE5A, PDHB, PDS5A, PIP5K1A, PPP3R1, PRKACB, PRNP, RAB5A, RAC1, RARA, RMI1, SCN8A, SNCA, SOS1, SYNM, TIPRL, TRIM32, TRPM8, TUBB3, UQCRQ, VPS29, WRAP73

Column: NIHMS1554664-supplement-Sup_DataSet_4.xlsx-GO_BD_AB-Unnamed_159
Genes (47): AGTR1, ARHGEF2, CAV3, CNTNAP2, CTC1, CUX2, CXCL9, DCXR, ECE2, EPHA4, F13B, GIMAP4, GRB14, HCN3, IFT54, IL10, IL17F, IL6, ILDR1, IQCF3, LLGL1, MCL1, MICAL1, MYOG, NCKAP1L, NEUROD6, NFKB1, NHERF4, NRL, PEX5L, PRKAR2A, PROX2, PRUNE1, RTN4RL1, RUSC1, SCN2A, SDK1, SELENOW, SETD7, SUGT1, SYTL3, TAF1L, TIAM1, TRAF6, UNC5C, VAPB, WWP2

Column: NIHMS1554664-supplement-Sup_DataSet_4.xlsx-GO_BD_AB-Unnamed_160
Genes (48): AGAP3, AKR1D1, ARHGAP18, CBR4, CCDC88A, CD83, CDK5, CEACAM8, CIB2, CNGA1, DAB2IP, DGKQ, DOCK7, EML6, ENPP7, ENSA, EPC1, FHOD1, FOXJ1, FZD10, GNAI2, GRIN2C, HAX1, KBTBD6, LANCL2, LNPK, LRP8, MTDH, MYH4, NSD3, ONECUT1, OSR1, PDP2, PPP3CA, PREX1, RIN1, RTKN, RTN4RL2, SHH, SLC8A1, SNCA, TANK, TH, TNR, TRAK1, UCP1, YES1, ZWINT

Column: NIHMS1554664-supplement-Sup_DataSet_4.xlsx-GO_BD_AB-Unnamed_161
Genes (46): ABTB2, ARHGAP40, ATP6V1C2, CHEK2, CKS2, CNGA3, CNIH2, CNTN2, CYP4V2, DCAKD, DGKI, DUSP10, ECD, EGR1, EIF2B4, ERBIN, FLOT2, GADD45A, GLRA3, GRB2, IFT57, IL1RN, KIF4B, KLF16, KRAS, NDEL1, NEB, NQO1, OPRM1, PADI2, PARD3, PDX1, PRKAG3, RAB5A, RYR2, SHANK1, SHTN1, SLC23A1, SOX4, SUN1, TIAM2, TLR4, TMEM168, UFSP2, UHRF2, VILL

Column: NIHMS1554664-supplement-Sup_DataSet_4.xlsx-GO_BD_AB-Unnamed_162
Genes (47): ACP1, ACTR1B, ADCY6, ARTN, BRAF, BTRC, CNPPD1, DGKQ, DRD2, FHL3, FLNB, FMN1, GPR65, GRIN3A, IL12B, LSM1, MAP7D1, MAPK14, MTSS2, MYO1A, NRN1, OBSL1, PAM, PFKFB2, PFKFB3, PIK3R1, PLAA, POLE3, PPARGC1A, PTPRJ, PYCR1, RALB, RGS20, RRAS2, SCN1A, SERP1, SLIT3, SNX18, SPTBN1, SSBP4, TAMALIN, TLR4, TOP1MT, TRIP10, UNCX, VWC2, XPA

Column: NIHMS1554664-supplement-Sup_DataSet_4.xlsx-GO_BD_AB-Unnamed_163
Genes (46): ACSL3, AKAP5, ALKAL1, ARHGAP39, ARL8B, ATF2, C1QTNF2, CDK5, CNNM4, CPT1A, CUL5, DCTN4, DOC2A, EDN3, EFNA5, F3, FAF1, INSR, ITGB6, JUND, LCP1, MCTP2, MKKS, MLPH, MYC, MYH4, MYO1D, NACC2, NOS1AP, NPPA, PDGFC, POLR3G, PRCP, PTPN7, RAB5A, SCGB2A1, SCN5A, SHANK2, SLC4A10, SNX3, SSX2IP, STX3, TAOK2, TBX2, TLR2, TXNRD2

Column: NIHMS1554664-supplement-Sup_DataSet_4.xlsx-GO_BD_AB-Unnamed_164
Genes (46): ACSF3, APOA1, CALM2, CAMK2N1, CCDC88A, CDC20, CRTC3, DBNL, ERRFI1, GATA5, GLRA1, GNAT2, GOLGA2, HSF1, IL18BP, KCNA2, KCNB1, KIF13B, KLHL26, LDB3, MAD2L1BP, MDFI, MMP7, MPP7, MYH8, PDE4B, PDE4D, PIK3R1, PLA2G7, POU3F2, PRKCE, PTGES3, PTGIS, PURA, RAB3GAP1, RUBCN, SEC24D, SLC10A4, SLC26A6, SLITRK5, SOX9, TAF5, TBC1D20, TH, USP6NL, YAP1

Column: NIHMS1554664-supplement-Sup_DataSet_4.xlsx-GO_BD_AB-Unnamed_165
Genes (46): ADCY3, AHNAK2, AK3, ARF3, ATM, CASP1, CCR7, CCT4, CD2, CDH13, CDH8, CYP27B1, DDB1, DISC1, DUSP11, EGFR, IL4, IMPDH2, ITPR1, ITSN2, KCNIP1, KCTD7, KLHDC3, MTRR, MYH10, MYO1G, NAP1L1, NR1H2, NRP2, PPP1R9A, PRKN, PRRT2, PTK7, RBKS, RGS10, RTN4RL1, SCUBE3, SDCBP2, SLC10A6, SLC17A8, SNCA, SOS1, TTC8, TWIST1, VAMP4, YAP1

Column: NIHMS1554664-supplement-Sup_DataSet_4.xlsx-GO_BD_AB-Unnamed_166
Genes (46): ARFGAP2, BMI1, CACNB4, CASP1, CISD2, CNTFR, CREB1, CXCL9, CYC1, DLG5, DPYS, EREG, ERMN, FANCM, GOT2, IFNA5, KCNJ11, KIF14, LRRTM1, LYNX1, MPRIP, MTA2, NBR1, PDPK1, PHOSPHO2, PLPP5, PSMF1, RALGPS2, RBP4, RERG, RGS13, RTN4RL2, SELENOK, SEMA5A, SHANK3, SLC30A5, STMN1, SV2A, THAP1, TRAPPC9, TSC1, TXNDC9, UGT2B7, VTI1A, WNT5B, ZNF536

Column: NIHMS1554664-supplement-Sup_DataSet_4.xlsx-GO_BD_AB-Unnamed_167
Genes (46): AGRP, AUH, AVPR1A, BARD1, BCL6, BIN1, BLM, BMP2, CASP5, CC2D1A, CCK, CDC42EP2, CHEK1, CTDSP1, CTNNB1, DDN, DHTKD1, EGR2, ERRFI1, FES, FGD3, FOXO3, GAA, GABRA2, GNL2, GRIN2B, IFNA16, IL1B, KIF25, KLF7, KLHL3, KSR1, LRRK2, MYBPC1, MYBPH, NEK2, PDLIM5, PLK2, PTPRO, SCARB2, SIGMAR1, SKP1, SLC1A4, SMURF1, UBE2E1, VDR

Column: NIHMS1554664-supplement-Sup_DataSet_4.xlsx-GO_BD_AB-Unnamed_168
Genes (45): ADGRB1, AGAP2, ALAD, ARID5B, BHLHE41, BMAL1, BMP4, CCND2, CD27, CD86, CTDSPL, DGKZ, DPCD, EME2, FZD10, GABRG1, GJA1, GNAL, GPR37, GUCA1C, HDAC2, INSIG2, LCK, MAP4K2, MAX, MTOR, MYH11, NME9, NR4A3, ORC2, PGAM1, PIN1, PLPPR1, PPP2CA, RAP1A, RGS18, RYR1, SLC2A12, SLC40A1, SLIT1, STAG1, TLK2, TMEM163, TMOD1, TMPRSS3

Column: NIHMS1554664-supplement-Sup_DataSet_4.xlsx-GO_BD_AB-Unnamed_169
Genes (45): ADCYAP1, ARHGEF2, ASAP2, ASCL1, ATP6V1B2, BPGM, CAMSAP2, CDC42EP1, CNOT2, COL2A1, CSF3R, CSNK1A1, CYP1A1, DIABLO, GABRB1, GBGT1, GSC, GSTK1, IL1B, ITGB1BP1, KBTBD2, KCNIP1, LRIG2, MOBP, MYL6B, MYO18B, NACC2, NDEL1, NFE2L2, NLN, NR1D1, PDE9A, PRIM1, PRKAG1, PTPRG, PTPRK, RAC1, SERPING1, SHTN1, SLC12A9, TADA1, TGOLN2, TLN1, UBA2, WNT5A

Column: NIHMS1554664-supplement-Sup_DataSet_4.xlsx-GO_BD_AB-Unnamed_170
Genes (45): ADORA1, ADSS1, AICDA, ALDOA, ALMS1, ARL6, ASL, ATP6V0D2, ATP6V1B2, BAZ1A, BHLHE40, BMERB1, CHN1, COL25A1, CPLX1, CYP1A2, FERMT3, FGGY, FOXO6, INPP5E, LAMTOR2, MARVELD2, METTL8, MYBPC3, MYO7A, NCEH1, NEK6, PGF, PKD2, PLRG1, POC1B, RABGAP1L, S100B, SAR1B, SCN8A, SLC12A6, SPPL2C, SUV39H2, TRAK1, TRPM2, TUBB2A, TUSC2, TXNRD3, XRCC3, ZBTB1

Column: NIHMS1554664-supplement-Sup_DataSet_4.xlsx-GO_BD_AB-Unnamed_171
Genes (45): ADH5, ADRA2A, ADTRP, ANXA1, ARHGAP22, ASAP1, CHD1, DGKZ, DNAH7, EDN2, ENC1, ENOPH1, ENTPD5, FUT9, GPR161, GRIK3, HHLA2, HIP1, IRF8, KCNA6, KIRREL1, MAPKAP1, MEIS2, MTDH, NCF2, NCOA6, NLGN1, NPHP3, NTNG2, OBSL1, RAB3C, RDH12, SKOR2, STAC3, SURF1, SVIL, THY1, TNFSF11, TP53, TRAPPC9, TRPC6, TUBB2B, TUBGCP3, WRAP73, ZNF385A

Column: NIHMS1554664-supplement-Sup_DataSet_4.xlsx-GO_BD_AB-Unnamed_172
Genes (45): ADPRHL1, AMOTL2, ARHGDIA, ATP1B1, BBS4, BCAS2, BOD1, C9orf72, CDH12, CLOCK, CNTF, COMMD1, COMMD3, CTNNB1, ENO4, EVL, EXOC8, FBXL22, FHOD1, FOXP1, GNB1L, GRM2, ITPR1, LAMTOR1, MAT1A, NLGN2, NR4A3, NRSN1, PCID2, PDE4B, PLA2G5, POFUT3, PRKCA, PTK2B, RAB30, RDX, SASH1, SHANK2, SZT2, TNFRSF11A, UBE2B, USP6, WNT1, YWHAH, ZNF830

Column: NIHMS1554664-supplement-Sup_DataSet_4.xlsx-GO_BD_AB-Unnamed_173
Genes (45): ACSL5, ADORA2A, AJUBA, AKT1, BECN1, BRINP3, CASQ1, CKS1B, CRTC3, CX3CR1, DHX9, DRD2, EFNB2, FLCN, FLI1, GAD1, GRIK2, HNF1A, IFI44L, IFNAR1, IGFBP3, IL1A, KIF13B, LRSAM1, MYRIP, NEK6, NEK9, NME2, NRAP, NRGN, OSBP2, PIP4K2A, PPARD, PPP1R3B, PRKCA, RASA3, RRAGC, SPTBN5, SSX2IP, TDO2, THY1, TNFRSF8, TOP1, TXNRD1, WNT5A

Column: NIHMS1554664-supplement-Sup_DataSet_4.xlsx-GO_BD_AB-Unnamed_174
Genes (45): ACTR2, ADRA2A, AKT1, ALDH1A2, ANKS1B, APC2, ATF4, ATM, BCL10, BCL11A, BCL2L11, BMP4, CALM2, CBX2, CCL20, CCT3, CDC20, CXADR, CXXC1, DLGAP5, EHF, ETV5, FABP5, FOXJ1, FTO, GNG2, GUCA2A, INPP1, LHX4, MAPK14, MERTK, MFSD2A, MYL4, PC, PSPH, PTPRN2, RAB1A, RAB29, RASA2, SZT2, TMED10, TREX1, VILL, VPS4B, ZNF277

Column: NIHMS1554664-supplement-Sup_DataSet_4.xlsx-GO_BD_AB-Unnamed_175
Genes (45): ACOXL, AGTR1, ARL3, ARTN, CCRL2, CDH2, CDO1, CNR2, COL3A1, DEF8, DGKE, DISP1, DNAL1, DUSP10, FLCN, FLNB, FOXP2, GLMN, GNAQ, GPER1, GPLD1, HSPA2, IGFBP2, INTS7, KCNA6, LAMTOR1, LRIG2, MED1, MFHAS1, MYPN, NEK2, OGDHL, PI4K2A, POMC, PTK2B, PURA, REPIN1, SERPINI1, SH3BP4, TFCP2, TPM2, TWF2, TXNDC8, UGT2A1, USP16

Column: NIHMS1554664-supplement-Sup_DataSet_4.xlsx-GO_BD_AB-Unnamed_176
Genes (43): ANK3, BAG4, C1QTNF1, CBFA2T3, CCR2, CDK5, CENPF, CENPS-CORT, CEP120, DGKE, ELOVL2, FEZ1, GAD1, GRIA1, HBA1, IFIH1, ITPRID2, KCTD13, LCP1, LINGO4, LRRK2, NKX2-8, NR2E1, OLA1, PARP1, PCGF6, PIN1, PLPP5, RAB3GAP2, RHOC, RTN4RL2, RYR2, S100A8, SNX9, SYT9, TEX14, TNFRSF11A, TNFSF14, TTLL5, UBASH3B, UCN, UCN2, USP34

Column: NIHMS1554664-supplement-Sup_DataSet_4.xlsx-GO_BD_AB-Unnamed_177
Genes (44): AFDN, ATF5, CALM1, CRIPT, DGKQ, DHFR, FBXW8, FGF23, GAL3ST3, GAMT, GPCPD1, GPX3, GRIK3, IFT46, KAT6B, KCTD18, KIF5B, LITAF, MAPK8IP1, MTCL2, MYOD1, OSR1, PAPSS2, PDE6D, PIK3CA, PIP4P2, PKMYT1, PLPPR1, POLG2, PRKCA, PRKG2, PTK7, RAC1, S100A7, SEC13, SKIL, SLC2A13, SOD1, SPTBN1, TMOD3, TMUB1, TRAPPC4, WHAMM, WNT6

Column: NIHMS1554664-supplement-Sup_DataSet_4.xlsx-GO_BD_AB-Unnamed_178
Genes (43): AKAP6, APOC1, ARHGEF16, BAALC, CAMSAP2, CHST1, CRY2, DBNL, DGKI, EPHA5, FN1, GNA14, GSTM2, INPP5E, KDR, KIF18A, KLHL38, LMTK2, LRRC10, LY86, MAPKAP1, MMP14, MYC, P2RY12, PARVG, PDE5A, PI4K2A, PIP4K2A, PLAU, PNP, PTEN, PTPN1, REN, RHOB, SKI, SOX15, STEAP2, STRN, THRA, TLR9, TRPM2, TRPV1, USP16

Column: NIHMS1554664-supplement-Sup_DataSet_4.xlsx-GO_BD_AB-Unnamed_179
Genes (43): AJAP1, ANAPC2, ARHGAP27, ARL13B, ATP6V1G3, CAMK2D, CAMK2G, CAMKMT, CCL25, CDK5, CNTF, DCLRE1B, DENND1A, DGKI, EGR2, EYA3, F11R, FGD4, FIS1, FOXO1, FXR2, GNAQ, GPSM2, HACD2, HMGCS1, HTT, KCNS2, MYO1G, NCAN, NSMF, PIK3AP1, PRKACB, PTPN2, RAB3GAP1, RASGRP1, RBBP6, SEPTIN11, SIX1, SNCA, STAT1, STYXL2, TFAP2A, TUBGCP6

Column: NIHMS1554664-supplement-Sup_DataSet_4.xlsx-GO_BD_AB-Unnamed_180
Genes (42): ANK2, AUTS2, BCL2L2, CDC26, CERS1, CIB2, CLK2, CTSK, CYP2E1, DGKI, DMTN, DNAI1, DRD3, EFNA4, EIF2B2, ERO1A, GAS2L3, GJB2, HIVEP3, IL1R2, IRF4, ITPR1, LDB3, LDLRAP1, LIF, NCKAP1L, NF1, NME1, NOS1AP, PDE4D, PDE6H, PTPRJ, RAPSN, RGS12, RHBDD1, SDC1, SYT12, TBC1D5, TNIP1, TYSND1, WDR35, ZEB2
